Source: Rummagene, which extracts columns of genes from supplementary tables. Genes are given as human symbols even where the study used another organism, and not in the table's order.

Genes (33): AP3B1, ARF4, ASAH1, DAP3, ECD, ECE2, EFNB3, EIF5A, ERBB2, FXR2, GNB4, HERC1, HSPE1, KCNH2, KDM3A, MED1, MICB, MLST8, MSH6, NEURL4, NUCKS1, PCCB, PCGF6, PLAU, POLR1A, PSMD2, RAB1A, SLC1A4, SMAD4, SOX15, SYNGR3, TCF21, ZNF367
Column: fphar-15-1435545.nxml-TABLE_1-Outcome

Genes (6): ANXA5, EIF5A, GNA12, MSH6, PCGF6, SMAD4
Column: fphar-15-1435545.nxml-TABLE_3-Targets

Genes (1706): ABAT, ABCA2, ABCA7, ABCB8, ABCC3, ABCC4, ABCC5, ABCF2, ABCG2, ABRACL, ABT1, ACADM, ACAT1, ACOX1, ACOX3, ACP5, ACP6, ACTA2, ACTR10, ACTR1B, ACTR3, ACVR2A, ACYP2, ADA, ADAM10, ADAM12, ADAM28, ADAM9, ADAMTS13, ADARB2, ADAT1, ADCK1, ADD1, ADD3, ADH5, ADI1, ADK, ADORA1, ADORA2A, ADORA3, ADPRH, ADRB1, AGAP3, AGER, AGPAT2, AHCTF1, AHR, AIF1, AK5, AK9, AKAP10, AKAP13, AKR1B1, AKR1C1, AKR1C2, AKT1, AKTIP, ALCAM, ALDH1A1, ALDH1A2, ALDH2, ALDH3A2, ALDH4A1, ALDH5A1, ALKBH5, ALMS1, ALOX15, AMH, AMIGO2, AMOTL1, AMPD3, ANAPC4, ANAPC5, ANG, ANGPT1, ANK3, ANKLE1, ANKLE2, ANKRD28, ANO10, ANO9, ANPEP, ANXA11, ANXA5, ANXA6, AP2M1, AP3B1, API5, APIP, APOBEC3A, APOBEC3B, APP, ARAP2, ARCN1, ARF3, ARG1, ARGLU1, ARHGAP15, ARHGEF10, ARID5A, ARL6IP1, ARPC3, ARPC5, ARPP19, ARRB2, ARSA, ASAH1, ASB1, ASB13, ASB16, ASCC1, ASCC3, ASCL2, ASF1A, ASGR2, ASPH, ATE1, ATF1, ATF4, ATF6, ATG12, ATG4B, ATG7, ATIC, ATL2, ATM, ATOH8, ATP1B1, ATP2A3, ATP6V0A2, ATP6V1C1, ATP7B, ATRIP, ATXN10, ATXN2L, ATXN3, AXIN2, B2M, B3GAT1, B4GALT4, B4GALT5, BACE1, BAG5, BAIAP2L1, BAK1, BANF1, BARD1, BAX, BAZ2B, BCAR1, BCAS2, BCAS3, BCAT1, BCKDK, BCL2L13, BCL2L15, BDP1, BEAN1, BIN1, BIN3, BIRC3, BIRC7, BLK, BLM, BLVRA, BMP1, BOD1L1, BOK, BPI, BRD7, BRI3, BSG, BTBD10, BTBD3, BTBD7, BTG2, BUD13, C11orf68, C12orf43, C1GALT1, C1QA, C1orf74, C4A, C4BPA, C8B, CA8, CABIN1, CACYBP, CAD, CALCOCO2, CALCRL, CAMKK1, CAMKMT, CAPG, CAPN1, CAPN2, CAPRIN1, CARD8, CARS2, CASP2, CASP3, CASP7, CASP8, CAST, CAT, CBR1, CBR3, CBR4, CBX1, CCAR2, CCDC134, CCDC137, CCDC146, CCDC167, CCDC170, CCDC6, CCDC66, CCDC69, CCDC88B, CCNA1, CCNB1IP1, CCND2, CCR1, CCR2, CCR3, CCR5, CCR6, CCS, CCSER2, CCT3, CCT5, CCT8, CD109, CD151, CD177, CD1B, CD274, CD2AP, CD300A, CD302, CD33, CD36, CD37, CD40, CD44, CD47, CD52, CD55, CD63, CD9, CD93, CDA, CDC14A, CDC25B, CDC34, CDC42, CDC42BPA, CDC7, CDCA7L, CDH2, CDH4, CDK10, CDK2AP1, CDK3, CDK7, CDKN2B, CDKN2D, CEACAM3, CEACAM4, CENPN, CENPQ, CENPV, CEPT1, CERK, CFL1, CHCHD2, CHD3, CHD4, CHD7, CHFR, CHI3L2, CHMP1A, CHMP4B, CHMP7, CHPT1, CHRFAM7A, CHRNA5, CHST2, CHURC1, CIB2, CKAP2, CKB, CLCN6, CLDN23, CLEC18A, CLK4, CLN3, CLPP, CLYBL, CMTM8, CNOT3, CNR1, CNTNAP1, CNTROB, COCH, COG1, COG8, COL17A1, COL5A3, COLQ, COMMD10, COMMD7, COMT, COPA, COPS3, CORO1C, CORO2A, CPEB2, CPEB4, CPNE1, CPSF1, CRABP2, CRAT, CREB3, CREB5, CREM, CRK, CRYL1, CSE1L, CSGALNACT1, CSNK1D, CSNK1G2, CST3, CTH, CTNNA1, CTNNAL1, CTPS1, CTRL, CTSA, CTSC, CTSG, CTSS, CUL2, CUL9, CUX1, CWC15, CWC22, CWF19L2, CX3CR1, CXCL16, CXCL5, CXCR1, CXCR2, CYB561D2, CYBA, CYBRD1, CYGB, CYP19A1, CYP21A2, CYP26B1, DAAM1, DAPK1, DAPK2, DAXX, DBN1, DCBLD1, DCLRE1C, DCPS, DCTD, DCTN1, DDR1, DDRGK1, DDX1, DDX17, DDX18, DDX24, DDX31, DDX39B, DDX5, DDX51, DDX55, DDX56, DDX6, DECR1, DENND1A, DENND2C, DENND4A, DGAT1, DGCR8, DGKA, DGKQ, DGUOK, DHRS1, DHTKD1, DHX57, DICER1, DIP2B, DIS3L, DISC1, DLC1, DLG5, DLL1, DNA2, DNAAF1, DNAH10, DNAJB6, DNAJC15, DNTTIP1, DNTTIP2, DOCK7, DOCK8, DOCK9, DOK1, DOK6, DOK7, DPEP2, DPYD, DRAM1, DRG2, DROSHA, DSTN, DTNB, DTNBP1, DUS2, DUT, ECM1, EDC4, EDN3, EEPD1, EFEMP2, EFHD2, EFTUD2, EGLN2, EHHADH, EHMT1, EIF2A, EIF2AK2, EIF2AK4, EIF2B2, EIF3C, EIF3D, EIF3F, EIF3G, EIF4B, EIF4H, EIF5A, ELL, ELMO1, ELOVL5, ELOVL7, ELP5, EML3, ENG, ENTPD5, ENY2, EPB41, EPHB2, EPHB3, EPHX2, EPOR, ERAP2, ERCC3, EREG, ERN1, ESPN, ETS2, ETV7, EXOC4, EXOSC6, EXOSC7, EXOSC9, EYA3, F13A1, F2R, F2RL1, F2RL2, F5, FAAH, FABP2, FADS1, FADS2, FAM110A, FAM167A, FAM168A, FAM174A, FAM177A1, FAM3B, FAM47E-STBD1, FAM53A, FAN1, FANCA, FANCD2, FANCF, FARP1, FARSA, FAS, FASN, FBL, FBLN5, FBN1, FBXL17, FBXO44, FBXO6, FBXW7, FBXW8, FCER2, FCGR2B, FCGR3B, FCGRT, FDFT1, FDX1, FECH, FERMT2, FES, FEZ2, FFAR4, FGD3, FGFR1, FIGNL1, FIS1, FKBP1A, FKBPL, FLNB, FLOT1, FLT4, FLYWCH1, FMO4, FNTB, FOXC1, FOXI1, FOXK1, FOXQ1, FPR1, FRS2, FRY, FTCDNL1, FTO, FTSJ3, FUCA1, FXYD5, FZD1, FZD3, FZD6, GAA, GAD1, GADD45B, GAK, GALNS, GANAB, GATAD2A, GATM, GCM1, GDF15, GFRA2, GGA1, GGH, GGPS1, GGT1, GLIPR1, GLO1, GLRX, GNA12, GNAS, GNL2, GOLM1, GOLPH3L, GPATCH1, GPCPD1, GPER1, GPN3, GPNMB, GPR108, GPR141, GPS2, GPSM1, GPX4, GPX7, GRAMD4, GRB14, GRB2, GREM2, GRK4, GRM2, GRN, GRPEL1, GSDMD, GSN, GSTK1, GSTM1, GSTM2, GSTM3, GSTM4, GSTM5, GSTO1, GTF2H1, GTF3A, GTF3C3, GTF3C5, GUSB, GYS1, HAAO, HAT1, HAVCR1, HAVCR2, HAX1, HCLS1, HDAC10, HDAC7, HDLBP, HEATR6, HEBP2, HECA, HECTD3, HEG1, HEMK2, HERC1, HERC2, HEXB, HEY1, HIF1AN, HINFP, HKDC1, HLA-B, HLA-C, HLA-DPA1, HLA-DRB1, HLA-G, HM13, HMGN2, HNMT, HNRNPA1, HOOK1, HOOK2, HOPX, HORMAD1, HOXA1, HOXA4, HOXA9, HOXB2, HOXB3, HOXB4, HPGD, HPS1, HPS6, HPSE, HRAS, HRH4, HRK, HS3ST3A1, HSD17B11, HSD17B13, HSD17B14, HSD17B4, HSD17B7, HSD3B7, HSF2, HSPA4, HTATIP2, HTRA2, HTRA3, ICAM1, ICAM2, ICAM3, IDUA, IER3, IFI27L1, IFNAR2, IFNGR1, IFNGR2, IGFBP2, IGSF8, IKZF1, IL10, IL10RB, IL11RA, IL15, IL15RA, IL18R1, IL1RAP, IL32, IL4R, IMMT, IMP4, IMPA2, ING1, ING5, INO80B, INPP4B, INPP5E, INSIG1, INSL3, INSR, INTS5, INVS, IP6K2, IPO8, IQGAP1, IQGAP2, IRAK3, IREB2, IRF2BPL, IRF4, IRF6, IRS1, ISCA2, ITGA1, ITGA4, ITGA7, ITGAX, ITGB2, ITGB5, ITIH4, ITK, ITPK1, ITPKB, JAK1, JAKMIP1, JMJD6, JOSD1, JRK, JUP, KANK1, KANK2, KAT2B, KAT8, KATNB1, KATNBL1, KBTBD11, KCNC4, KCNE1, KCNMA1, KCNMB1, KCNN4, KCTD2, KDELR2, KDM8, KHK, KIAA1143, KIF16B, KIR2DL1, KIR2DS4, KIR3DL1, KLF2, KLRC4, KNOP1, KNSTRN, KREMEN1, KRI1, KRT1, KRT72, KSR1, L1TD1, LACTB, LAMC1, LAMP5, LANCL1, LAP3, LAPTM4B, LARP1, LCAT, LDHA, LDHC, LDLR, LEPR, LGALS8, LHPP, LIG1, LIG3, LILRA4, LILRB1, LILRB4, LIMA1, LIMK1, LIMS2, LIPA, LIPC, LIPE, LLGL2, LMNB1, LOXL2, LOXL4, LPAR1, LPAR3, LPCAT4, LPIN1, LPIN2, LPP, LRP12, LRR1, LRRC27, LRRC32, LRRC47, LRRC56, LRRC8B, LRRC8C, LRRC8D, LRRFIP2, LRRK2, LSG1, LSM7, LSP1, LSS, LTB4R2, LTBR, LXN, LY75, LYZ, LZTS1, MAB21L3, MAD1L1, MADD, MAF1, MAG, MAK, MAP10, MAP1LC3A, MAP1LC3B, MAP1S, MAP2K2, MAP2K5, MAP2K6, MAP3K10, MAP3K11, MAP3K6, MAP3K7, MAP3K8, MAP4, MAP7, MAPK3, MAPK8, MAPK9, MAPKAPK3, MAPRE1, MARCO, MAST3, MAST4, MAVS, MAX, MCC, MCCC1, MCF2L, MCFD2, MCL1, MCM5, MCM8, MDC1, MDGA1, MDM2, MDM4, ME2, ME3, MED15, MED16, MED19, MED27, MEFV, MEI1, MEIS1, MEN1, MERTK, MEST, METTL16, METTL18, METTL2B, MFF, MFGE8, MFN2, MGAT4B, MGAT5, MGMT, MGST2, MGST3, MICA, MICB, MICU2, MIF4GD, MKNK1, MLC1, MLH1, MLH3, MLKL, MLST8, MMP17, MNDA, MOCS1, MORC3, MPHOSPH8, MPP7, MPV17L2, MRPL23, MRPL28, MRPL39, MRPL43, MRPS9, MRS2, MRTO4, MSH2, MSH3, MSH6, MSLN, MST1R, MT2A, MTAP, MTFP1, MTHFR, MTMR3, MTO1, MTRR, MTUS1, MUS81, MVK, MVP, MX1, MXD3, MYBL2, MYBPC3, MYL12B, MYO10, MYO18A, MYO5A, MYO5B, MZF1, NABP1, NAPSA, NAV1, NBL1, NCAM1, NCAPD2, NCLN, NCOA3, NCOR1, NCSTN, NDE1, NDN, NDST1, NDUFA6, NDUFA7, NDUFB2, NDUFV3, NEDD1, NEDD4, NEK11, NEK6, NEO1, NFATC1, NFATC3, NFE2, NFIC, NFXL1, NHEJ1, NINJ1, NIPSNAP3A, NIT1, NKX3-1, NLE1, NLRC5, NLRP1, NLRP12, NLRP3, NLRP6, NMB, NME1, NOL6, NOL8, NOL9, NOP10, NOP16, NPEPL1, NPHP4, NPL, NPLOC4, NQO2, NRBP2, NRG1, NSA2, NSUN2, NT5C2, NT5DC1, NT5E, NTSR1, NUAK2, NUCKS1, NUDCD3, NUDT1, NUDT12, NUDT2, NUMA1, NUP107, NUP160, NUP210, NUP214, NUP43, NUP85, NUP88, NUP98, NVL, NXN, OAS3, OCIAD1, ODF2, OGFR, OLFM4, OPA1, OPRL1, ORC3, ORM2, OSBPL5, OSCAR, OSGEP, OTUD3, OTX1, P2RX7, P2RY12, P2RY2, P2RY6, PADI2, PADI4, PAG1, PAK1, PAK2, PAK4, PALD1, PAM16, PAN3, PANX1, PAPSS1, PARK7, PARP1, PARP16, PARP2, PARP4, PARVB, PAX8, PBLD, PCBD1, PCCA, PCCB, PCNT, PCSK7, PCSK9, PDCD1, PDCD1LG2, PDCD5, PDCD6IP, PDE4DIP, PDGFB, PDIA3, PDIA6, PDK1, PDSS1, PDZK1IP1, PEAK1, PEG10, PEPD, PES1, PFKP, PGAM1, PHC3, PHF10, PHGDH, PHIP, PHLDA2, PHLDB3, PI3, PI4KA, PIAS1, PIEZO1, PIGH, PIGN, PIK3C3, PIK3R4, PIK3R5, PIM3, PISD, PITPNA, PITPNB, PIWIL4, PKD2, PKIA, PKN1, PKNOX1, PKP2, PKP4, PLAGL1, PLCB1, PLCH2, PLD1, PLD2, PLEC, PLEK, PLEKHA6, PLEKHF2, PLGLB1, PLK1, PMAIP1, PML, PMM1, PMS1, PMS2, PNKD, PNKP, PNP, POC5, POFUT3, POGZ, POLD2, POLDIP3, POLG2, POLI, POLM, POLR1A, POLR1B, POLR2D, POLR2E, POLR2J2, POLR3K, POLRMT, POMC, PON2, POR, POU5F1, POU6F1, PPA1, PPFIA4, PPHLN1, PPIG, PPIL3, PPIP5K2, PPM1H, PPP1CB, PPP1R2, PPP1R21, PPP2CB, PPP2R1A, PPP2R3C, PPP2R5A, PPP2R5C, PPP2R5D, PPP4R1, PPP5C, PPT1, PRDM15, PRDX1, PRDX5, PRDX6, PREP, PREX1, PRH1, PRICKLE1, PRKAB1, PRKAG1, PRKAR1A, PRKAR2B, PRKCA, PRKCZ, PRKD2, PRMT2, PRMT5, PRMT6, PROCA1, PROK2, PRPF19, PRPF4, PRPF6, PRRC2A, PRUNE2, PRX, PSAP, PSEN1, PSEN2, PSMB1, PSMB5, PSMD2, PSMD9, PSRC1, PSTPIP2, PTAR1, PTCH1, PTER, PTGER4, PTGR2, PTK2B, PTK7, PTOV1, PTPN1, PTPN12, PTPN7, PTPRJ, PTPRN, PTX3, PVR, PWP1, PWP2, PYCR2, QDPR, QKI, QSOX1, RAB11FIP5, RAB27A, RABAC1, RAC1, RAC2, RAD21, RAD23B, RAD51C, RAD51D, RAD52, RAD9A, RAP1A, RAP2A, RAPGEF6, RARA, RASGRP3, RASSF1, RBBP6, RBCK1, RBL2, RBM6, RBPMS2, RCBTB1, RCC1, RCC2, RCE1, RCHY1, RCN1, RCOR1, RDX, RECQL5, REPS1, RETSAT, REV1, RFC2, RFT1, RFWD3, RGS3, RGS6, RHD, RHNO1, RHOG, RIF1, RIPK1, RIPK4, RNASE2, RNASE3, RNASEH2C, RNASEL, RNASET2, RNF126, RNF13, RNF135, RNF138, RNF168, RNF7, RNGTT, RNH1, RNPEP, RNPS1, ROCK2, RPA1, RPA2, RPAP3, RPL10A, RPL13, RPL14, RPL21, RPL28, RPL36, RPL8, RPL9, RPN1, RPS13, RPS16, RPS18, RPS23, RPS25, RPS26, RPS27L, RPS28, RPS3, RPS5, RPS6KA2, RPS6KB1, RPS6KL1, RPTOR, RRBP1, RRM1, RRP12, RRP15, RRP1B, RRP7A, RSRC1, RSU1, RUVBL2, RWDD3, RXFP2, RYBP, S100A1, S100A8, S100A9, S100B, S100P, SACK1A, SAE1, SAMHD1, SARDH, SARM1, SAT2, SCARB1, SCCPDH, SCGB3A1, SCN5A, SCN9A, SCO2, SCP2, SCRN2, SDC3, SDCCAG8, SDHA, SECISBP2, SEL1L, SELL, SEMA3C, SEMA4A, SEMA4D, SERPINB1, SERPINB9, SERPINC1, SERPINE2, SERPINF1, SERPINF2, SESN2, SETD2, SETD3, SF3A3, SF3B2, SF3B3, SFMBT2, SFSWAP, SFXN3, SGTA, SH3BP1, SH3BP5, SHC1, SHMT1, SIAH1, SIAH2, SIDT1, SIGLEC7, SIGMAR1, SIK1, SIK2, SIN3B, SIPA1, SIPA1L2, SIRT3, SIVA1, SKP1, SLC12A1, SLC16A3, SLC17A5, SLC19A1, SLC19A2, SLC1A4, SLC1A7, SLC22A1, SLC22A16, SLC24A3, SLC25A1, SLC25A10, SLC25A11, SLC25A13, SLC25A16, SLC25A21, SLC25A34, SLC26A8, SLC28A3, SLC31A1, SLC38A10, SLC39A4, SLC39A8, SLC40A1, SLC5A6, SLC6A19, SLC7A7, SLC7A8, SLC7A9, SLFN11, SLFN5, SLPI, SMAD5, SMARCB1, SMARCE1, SMC4, SMDT1, SMG1, SMO, SMPD4, SMU1, SNAP29, SNAPC5, SNCA, SNPH, SNRPB, SNRPF, SNRPN, SNTB2, SNUPN, SNW1, SNX1, SNX32, SOAT1, SOS2, SP1, SPATA33, SPDL1, SPECC1L, SPG7, SPHK1, SPHK2, SPINT1, SPP1, SPTBN5, SRA1, SRD5A1, SRP14, SRPK2, SRSF10, SSH2, ST14, ST7L, ST8SIA1, STAB1, STAMBP, STAMBPL1, STEAP4, STIM2, STK11, STK11IP, STK33, STK4, STMN3, STRN, STX16, STX6, STXBP4, STYXL1, SULF2, SULT1A1, SULT1A2, SULT1B1, SULT2B1, SUMO1, SUN2, SUPT5H, SVIL, SYN2, SYNGR3, SYNM, TACC1, TACC3, TACSTD2, TADA3, TAF1A, TAF1C, TAGLN, TAGLN2, TAMM41, TANC2, TANGO2, TAP1, TAP2, TBC1D1, TBC1D2B, TBCB, TBCE, TBK1, TBXA2R, TC2N, TCEA3, TCERG1, TCF20, TCFL5, TCL1B, TDP1, TDRD9, TEC, TEF, TEK, TEP1, TFAM, TFF3, TFIP11, TGFB3, TGFBI, TGFBR1, TGIF1, TGM1, THAP5, THBD, THEM4, THEM6, THEMIS2, TIAM1, TIMP2, TJP2, TK2, TKT, TLR3, TLR4, TMBIM4, TMCC3, TMED1, TMED3, TMED4, TMEM106B, TMEM176B, TMEM205, TMEM258, TMEM43, TMEM9B, TMOD3, TMX1, TMX4, TNFRSF10A, TNFRSF10D, TNFRSF18, TNFSF13B, TNFSF4, TNNI3K, TOMM34, TONSL, TOP1MT, TOR3A, TP53I3, TPBG, TPK1, TPM4, TPMT, TPPP, TPRA1, TRAF1, TRAF2, TRAM1, TRAM2, TRAP1, TRDMT1, TREML4, TREX1, TRIB2, TRIB3, TRIM13, TRIM14, TRIM15, TRIM16, TRIM22, TRIM24, TRIM27, TRIM3, TRIM36, TRIM37, TRIM4, TRIM41, TRIM58, TRIM59, TRIM6, TRIM65, TRIM66, TRIM69, TRIM7, TRIM8, TRIM9, TRIP10, TRIP11, TRIP4, TRNT1, TRPM2, TRPM4, TRPM6, TRPV1, TSEN2, TSPAN15, TSPAN31, TSPO, TSPYL1, TTC4, TTF2, TTYH2, TUBA1C, TUBB2A, TUBB2B, TUBB4A, TUBG2, TUBGCP2, TUBGCP3, TUFM, TWF1, TWIST2, TXK, TXN, TXN2, TXNDC12, TXNRD1, TXNRD2, TYK2, TYMP, TYMS, UBE2D1, UBE2E3, UBE2K, UBE2L3, UBE2O, UBE2Q2, UBE3B, UFL1, UGCG, UGDH, UGT2B17, UIMC1, ULK3, UMPS, UNC45B, UNG, UPB1, UPP1, UQCC1, URB1, USF1, USP10, USP15, USP22, USP38, USP39, USP44, USP47, USP49, USP8, UTS2, VAMP2, VAMP4, VARS2, VASH1, VAV2, VCP, VDR, VHL, VIL1, VIPAS39, VNN1, VPS33B, VPS8, VRK2, VRK3, WDR18, WDR36, WDR37, WDR74, WDSUB1, WFDC3, WLS, WSB1, WSB2, WTAP, WWOX, XAB2, XRCC1, XRCC3, XRCC5, YBX3, YEATS4, YTHDC2, YWHAB, YWHAH, YWHAZ, ZBTB7A, ZC3H18, ZC3HAV1, ZCCHC14, ZFAND4, ZG16B, ZMAT3, ZNF124, ZNF132, ZNF143, ZNF175, ZNF195, ZNF217, ZNF317, ZNF333, ZNF34, ZNF396, ZNF415, ZNF419, ZNF43, ZNF470, ZNF503, ZNF516, ZNF550, ZNF561, ZNF566, ZNF600, ZNF613, ZNF71, ZNF765, ZNF773, ZNF93, ZSCAN25
Column: Table1.xlsx-S6-Unnamed_2

Genes (1157): AADAT, ABCA7, ABCB8, ABCC3, ABCC4, ABCC5, ABRACL, ACAA1, ACADM, ACHE, ACOX2, ACP5, ACP6, ACTN1, ACTN4, ACTR10, ACTR1B, ADAMTS13, ADAMTS17, ADARB2, ADAT1, ADCY1, ADCY2, ADH1A, ADH1C, ADH5, ADI1, ADK, ADORA2B, ADORA3, ADPRH, ADRB2, ADSL, AGER, AGTR1, AK9, AKIP1, AKNA, AKR1B1, AKR1C1, AKT2, AKTIP, ALAD, ALDH2, ALDH4A1, ALDH5A1, ALDH9A1, ALKBH1, ALKBH5, ALOX15, ALPK1, ALPK3, AMH, ANAPC4, ANK1, ANKLE2, ANP32A, ANPEP, ANXA5, ANXA6, ANXA9, AP2A1, APIP, APLNR, APOA1, APOB, APOBEC3B, APOL6, AQP3, AQP5, ARF3, ARF4, ARGLU1, ARHGAP1, ARHGEF7, ARL3, ARL4C, ARL6IP4, ARNT, ARSA, ASAH2, ASB15, ASCC1, ASNS, ATAD3B, ATE1, ATF4, ATF5, ATG4B, ATG7, ATIC, ATP11B, ATP13A1, ATP1B1, ATP6V0A2, ATP6V1D, ATP7B, ATP8A1, ATP8A2, ATXN10, AURKAIP1, AVEN, B3GALT4, BAK1, BANF1, BARD1, BCHE, BCL2, BCR, BDH2, BGLAP, BIN3, BIRC7, BLVRA, BOK, BPHL, BSG, BTF3, C1GALT1, C1orf54, C4A, C8orf33, CAAP1, CAB39L, CACUL1, CADM1, CALB1, CALB2, CAMK2A, CAMKMT, CAMSAP3, CANT1, CANX, CAPG, CARS2, CASP6, CASP7, CASP9, CAST, CAT, CBLB, CBR1, CBR4, CBS, CCAR2, CCDC137, CCDC167, CCDC66, CCDC69, CCDC88B, CCNE2, CCT6A, CD151, CD22, CD274, CD276, CD36, CD38, CD4, CD40, CD46, CD52, CD55, CD59, CD79B, CD80, CDA, CDC27, CDC7, CDCA3, CDH11, CDH13, CDH15, CDH4, CDK10, CDK2AP1, CDK3, CDK5RAP1, CDK5RAP2, CDK8, CENPN, CENPQ, CENPV, CEP290, CERS4, CERS5, CERS6, CETP, CFH, CFHR3, CHCHD2, CHCHD5, CHD1L, CHDH, CHLSN, CHODL, CHPT1, CHRAC1, CHRFAM7A, CHRNA5, CHURC1, CIB2, CKAP2, CKS2, CLDN7, CLEC18A, CLIC5, CLK4, CLU, CLYBL, CNGA1, CNKSR1, CNTN2, COL13A1, COL14A1, COMMD10, COMT, CORO2A, COX4I2, CPE, CPNE1, CPS1, CPSF1, CPSF2, CPT1C, CRAT, CRBN, CREB3, CRHBP, CRIP2, CRIP3, CRMP1, CRYL1, CRYZ, CSGALNACT1, CSGALNACT2, CSNK2B, CTNNAL1, CTPS1, CTSB, CTSO, CTSS, CTSW, CTTN, CWC15, CWF19L2, CXCL16, CYBA, CYBRD1, CYGB, CYP11A1, CYP2D6, CYP4B1, DBI, DCAF13, DCLK3, DCT, DCTD, DDAH2, DDR1, DDX1, DDX11, DDX17, DDX20, DDX24, DDX31, DDX51, DDX55, DFFB, DGCR2, DGKG, DHODH, DHRS1, DHX36, DIDO1, DLG5, DMAP1, DNAH11, DNAJC12, DNAJC13, DNAJC15, DNAJC21, DNMBP, DNTTIP1, DOCK7, DOCK8, DRC4, DROSHA, DSC3, DSG2, DSTN, DTD1, DUOX1, DUOXA1, ECE2, EDN2, EFNB3, EIF2A, EIF2AK4, EIF2B2, EIF3F, EIF4B, EIF4E2, EIF4G3, EIF5A, EIF6, ELMOD1, ELOVL7, ELP5, EML4, ENO1, EPHA3, EPHB6, EPHX2, ERAP2, ERBB2, ERCC2, ERCC6, ESRP1, ESRRB, EXOC3, EXOC4, EXOSC5, EXOSC6, EYA3, F2R, F2RL1, F2RL2, FAAH, FADS2, FAM177A1, FAM47E-STBD1, FAM53A, FASTKD1, FAT3, FBLL1, FBLN7, FBXL5, FBXO17, FBXO22, FDFT1, FDX1, FDXR, FECH, FERMT1, FES, FEZ2, FGD3, FGFR2, FIBP, FIGN, FIGNL1, FKBP10, FLOT1, FLYWCH1, FMO2, FMO4, FNTA, FOLH1, FOLR1, FOXK1, FTCDNL1, FTSJ3, FUBP1, FXYD5, G3BP2, GABRP, GALNT18, GANAB, GAS2, GATM, GFM1, GFRA2, GGA1, GGH, GHRH, GHRL, GJA3, GJB2, GLO1, GMPR, GNA12, GNL3, GNPTG, GOLGA6L4, GPATCH1, GPC6, GPNMB, GPR108, GPR27, GPX3, GPX7, GRAP2, GREB1, GRIP1, GRM1, GRN, GRPEL1, GSS, GSTM2, GSTM3, GSTM4, GSTP1, GSTT2, GSTZ1, GTSE1, GUSB, HAAO, HAX1, HCLS1, HCN1, HDLBP, HEATR6, HEMK2, HERC1, HFM1, HK1, HLA-B, HLA-DPA1, HLA-DRB1, HMBS, HMG20A, HOPX, HOXB2, HPR, HPS1, HRAS, HRNR, HSD17B11, HSD17B13, HSD17B14, HSD17B7, HSF1, HSPA12A, HSPG2, HTR2B, IDH2, IDUA, IER5, IFI27L1, IFITM1, IFNLR1, IFT54, IFT88, IGF2R, IL10RB, IL22RA1, IL32, IMMT, IMP4, INCENP, ING2, INPP5E, INTS10, INTS4, INTS8, INVS, IP6K2, IPO8, IQGAP1, ITGA2, ITGB3, ITGBL1, ITIH5, ITPKC, JRK, KANK1, KANK2, KAT2B, KAT8, KATNAL2, KBTBD12, KCNA2, KCNMA1, KCTD5, KHK, KIAA1143, KIAA1549, KIF5B, KLF5, KLHL25, KLK10, KLRC1, KNOP1, KNSTRN, KREMEN1, KRI1, KRR1, KRT72, L1TD1, L3MBTL3, LACTB, LAMB1, LAMB3, LAMC1, LAMC2, LAPTM4B, LBR, LCAT, LCN1, LDHC, LEFTY1, LGALS1, LGALS8, LGR6, LIG1, LIG3, LIG4, LILRB1, LILRB2, LIMS1, LIMS2, LINGO1, LIPC, LLGL2, LMOD1, LONP1, LPIN1, LPIN3, LRPPRC, LRRC15, LRRC27, LRRC8C, LSG1, LSR, LSS, LTBR, LUZP1, LY75, LYAR, LYN, LYPD2, LYZ, MAD1L1, MADD, MAG, MALT1, MANEA, MAP1B, MAP1LC3A, MAP2K1, MAP2K5, MAP3K10, MAP3K11, MAP3K2, MAP6, MAP7, MAPK4, MAPRE2, MAST4, MASTL, MCC, MCCC1, MCF2L, MCFD2, MCM8, MCOLN2, MDGA1, ME1, MED15, MED19, MEI1, MERTK, METTL16, METTL18, METTL2B, MFF, MFN2, MGMT, MGST1, MICA, MICB, MICU2, MKNK1, MLKL, MLLT11, MMP1, MMS22L, MNMIP1, MOG, MOGS, MOK, MORN4, MPHOSPH6, MPHOSPH8, MPP7, MPV17L2, MRPL23, MRPL28, MRPL33, MRPL39, MRPL41, MRPL43, MRPS26, MRPS27, MRPS35, MRPS9, MRS2, MRTO4, MSH2, MSH3, MSH4, MSH6, MT1A, MT1X, MTAP, MTFP1, MTG1, MTMR3, MTRR, MTUS1, MX1, MXD3, MYL12A, MYO5B, MYO6, NAGLU, NAMPT, NAV1, NBAS, NBN, NCEH1, NCKIPSD, NCLN, NCOA1, NCOA6, NDE1, NDN, NDST1, NDUFA6, NDUFAF4, NDUFB2, NDUFS2, NDUFS4, NDUFV3, NEB, NEIL2, NEK1, NEK10, NEK11, NEURL4, NF1, NFKBIB, NFYB, NINJ1, NIPSNAP3A, NIT1, NKTR, NKX3-1, NME1, NME5, NMT1, NMUR1, NOB1, NOC3L, NOL6, NOP10, NOS2, NOTCH4, NOXRED1, NPC1, NPHP4, NPLOC4, NQO2, NR0B2, NRIP3, NRP1, NSA2, NSUN2, NT5DC1, NTRK3, NUBPL, NUDCD3, NUDT1, NUDT12, NUDT2, NUP107, NUP133, NUP35, NUP54, NUP85, NUSAP1, NXN, OCIAD1, OCLN, ODF2, OGFR, OGN, OPRL1, ORC4, OSCP1, OTUD3, OXGR1, P2RX3, P2RY12, PADI2, PADI4, PANX1, PAPSS1, PARK7, PARP14, PARP2, PARP3, PARVB, PAX8, PBLD, PCCB, PCDH15, PCSK1, PCSK2, PDCD1LG2, PDCD5, PDCD6, PDGFA, PDHX, PDIA2, PDK2, PDZRN3, PEBP4, PEMT, PEPD, PGAM1, PGPEP1, PGRMC2, PHLDB3, PHLPP2, PI4KA, PIGB, PIK3C3, PIP5K1A, PKDREJ, PKP3, PLA2G2A, PLA2G4A, PLA2G5, PLA2G6, PLA2R1, PLAU, PLCG2, PLEC, PLEKHA5, PLGLB1, PLTP, PMEPA1, PMS2, PNKD, PNKP, PNP, PNPO, POC5, POFUT3, POGLUT1, POGZ, POLD2, POLE3, POLG, POLI, POLM, POLR1A, POLR2D, POLR2E, POLR2J2, POLR3H, POLRMT, POMC, PON1, POR, POU2F3, POU5F1, POU5F1B, PPA1, PPCDC, PPFIBP1, PPHLN1, PPIL1, PPIL3, PPM1G, PPP1CB, PPP1R14B, PPP1R1C, PPP2R1A, PPP2R1B, PPP2R2B, PPP2R2C, PPP2R5E, PPP4R1, PPP6R2, PPT1, PRH1, PRICKLE4, PRIMPOL, PRKAR1A, PRKCA, PRKD2, PRKD3, PRMT8, PROCA1, PRODH, PROK1, PROM1, PROS1, PRPF31, PRPF6, PRPSAP1, PRUNE2, PSD3, PSMA4, PSMB1, PSMB5, PSMC5, PSMD2, PSORS1C1, PSRC1, PTGIR, PTGR2, PTGS1, PTK2B, PTN, PTPN12, PTPN5, PVR, PWP2, QPRT, R3HCC1, RAB6B, RAC1, RAD17, RAD52, RAD9A, RAI14, RASGRP3, RBBP9, RBL2, RBM28, RBM6, RBP1, RCAN2, RCBTB1, RECQL5, RELN, REV3L, RFK, RFT1, RFWD3, RFX7, RGS14, RHEB, RHOD, RIF1, RIPK3, RIT1, RNASEH2C, RNF114, RNF213, RNF5, RNF7, RNPS1, ROR2, RORA, RPA1, RPA2, RPA3, RPF2, RPL10A, RPL13, RPL28, RPL29, RPL7L1, RPL8, RPL9, RPLP2, RPN1, RPS10, RPS16, RPS18, RPS2, RPS23, RPS24, RPS25, RPS27L, RPS28, RPS3, RPS6KB2, RPS8, RPS9, RPSA, RRM1, RRP15, RRP7A, RRP8, RSL24D1, RTN4, RUNDC3B, RWDD3, RYR2, S100A1, S100A14, S100P, SAR1A, SARDH, SAT2, SCARA3, SCN8A, SCO2, SCP2, SCRN2, SDCBP, SDCCAG8, SDK1, SEC61G, SEMA3A, SEMA4D, SERPINA5, SERPINB9, SERPINC1, SETD4, SETX, SF3A1, SF3A3, SF3B2, SF3B3, SFRP4, SH3GLB2, SHMT1, SIRT3, SIRT5, SIRT6, SIVA1, SLC15A2, SLC16A3, SLC16A4, SLC16A5, SLC1A1, SLC1A7, SLC23A2, SLC25A16, SLC25A26, SLC25A34, SLC26A8, SLC38A10, SLC39A4, SLC46A3, SLC47A1, SLC5A6, SLC6A1, SLC6A4, SLC7A9, SLFN5, SMAD9, SMARCB1, SMARCE1, SMC2, SMDT1, SMU1, SNAP29, SND1, SNPH, SNRPD1, SNRPF, SNTB2, SNX1, SNX27, SNX32, SOCS6, SOX11, SP1, SPATA2L, SPC25, SPDL1, SPEF2, SPHKAP, SPINT1, SPPL2B, SPTBN5, SRA1, SRP68, SSBP3, SSTR5, ST7L, STAMBP, STAMBPL1, STAP2, STARD10, STK33, STK38, STON1-GTF2A1L, STRN, STRN3, STX2, STX3, STXBP4, STYXL1, SULT1A2, SULT1C2, SULT1C4, SUOX, SURF6, SYK, SYN2, TACC1, TACC3, TAF1A, TAF1C, TAP1, TAP2, TBC1D22A, TBCB, TBL2, TBPL1, TC2N, TCEA3, TCF21, TCFL5, TDP2, TDRD9, TENM3, TEP1, TFAM, THAP5, THEM4, THEM6, THSD7B, THY1, TIMP3, TIRAP, TLR4, TMBIM4, TMED4, TMEM106B, TMEM116, TMEM176B, TMEM25, TMEM63A, TMX1, TMX4, TNFRSF10A, TNFRSF10C, TNFRSF11B, TNFRSF19, TNFSF4, TNKS2, TOP1MT, TOR3A, TOX4, TPBG, TPH1, TPRA1, TRAF1, TRAP1, TRAPPC5, TRAPPC6B, TRDMT1, TREH, TREX1, TRIB2, TRIB3, TRIM13, TRIM22, TRIM4, TRIM6, TRIM65, TRIM66, TRIM69, TRIM7, TRIP10, TRIP11, TRIP4, TRIP6, TRPM4, TRPT1, TRPV1, TRPV2, TSC1, TSG101, TSLIG3A, TTC1, TTC4, TTL, TTLL7, TUBA3C, TUBA3E, TUBG2, TUSC1, TXN2, TXNRD2, TYMP, UBE2I, UBE3B, UBR4, UCP2, UFSP2, UGGT1, ULBP1, ULK2, UMPS, USP24, USP35, USP36, UTP14C, VAMP5, VANGL1, VARS2, VASH1, VASH2, VNN1, VPS37A, VPS8, VTCN1, VWDE, WASF1, WBP2, WBP2NL, WDR18, WDR5, WDR62, WDSUB1, WFS1, WNT3, WWOX, XAB2, YBX3, YDJC, YEATS4, YTHDC2, YWHAB, YWHAQ, YWHAZ, ZBTB1, ZBTB7C, ZFAND4, ZFAT, ZFP69, ZNF112, ZNF124, ZNF143, ZNF175, ZNF177, ZNF195, ZNF215, ZNF217, ZNF23, ZNF236, ZNF268, ZNF276, ZNF317, ZNF333, ZNF34, ZNF396, ZNF415, ZNF470, ZNF550, ZNF561, ZNF592, ZNF600, ZNF669, ZNF71, ZYG11B
Column: Table1.xlsx-S7-Unnamed_2

Genes (46): ANXA5, AP3B1, ARF4, ASAH1, BTBD7, DAP3, ECD, ECE2, EDN2, EFNB3, EIF5A, ERBB2, FXR2, GNA12, GNB4, GUSB, HERC1, HSPE1, KCNH2, KDM3A, MED1, MICB, MLST8, MNMIP1, MSH6, NEURL4, NUCKS1, ORMDL3, PCCB, PCGF6, PLAU, POLR1A, PSMD2, RAB1A, SF3A1, SF3B1, SLC1A4, SMAD4, SNTB2, SOX15, SYNGR3, TCEA3, TCF21, USP36, VPS4A, ZNF367
Column: Table1.xlsx-S9-Unnamed_2

Genes (73): ABCD3, ABHD12, ADM, APEH, C4A, C4B, CCNA2, CCR10, CD151, CDC14A, CDC42, CDC7, CELSR3, CLU, COL7A1, COL9A3, CTSF, CTSW, EFEMP2, EIF2AK3, FES, FFAR4, FGF2, FGFR2, FURIN, GNPTG, GPX1, GSTM2, GSTM4, HRAS, KCNN4, KLHL25, LAMB2, LDHA, LMLN, LY75, MAN2C1, MAP2K1, MAP4K4, MC1R, MDM4, MYLK4, NAGLU, NEK10, OPRL1, PARP3, PDE1B, PDIA3, PLA2G6, PMS2, PRKD2, PSMB8, PTPN9, PXDN, RNF123, RNLS, RPS6KB1, RTN4RL1, S100B, SIK2, SIK3, SIRPB1, SLC2A1, TEC, TESK2, TRIM27, TRIM4, TSG101, TSSK6, TUBD1, ULK3, WNT3, XBP1
Column: Table1.xlsx-S14-Unnamed_3

Genes (5): CCNA2, MDM4, NAGLU, WNT3, XBP1
Column: Table1.xlsx-S15-Unnamed_2

Paper: PMC11335625
